Paper: PMC12177066 (part 6 of 7)
Gene lists read by software from the paper's tables and supplementary files (Rummagene). Names were converted to human gene symbols, whatever the organism studied; row order is not kept.

Column: 41698_2025_963_MOESM2_ESM.xlsx-Data_16_WTA_multivariate-Unnamed_2
Genes (75): CCDC85A, DDX10, CD200R1L, CFAP161, NRSN1, RPP38, ZNF837, ANKRD62, EEFSEC, USP45, MUL1, CCDC89, DAPK1, ANGPTL6, PRDM16, GCC1, FAM76B, ANKS3, TMEM68, GPCPD1, MMP23B, ANO5, EPHA6, ACAD11, TRIM10, CYP2U1, CAB39L, NINJ2, CD38, OXCT1, ZNF501, FAM149A, SPINK2, WFDC11, ZNF622, PMPCA, PLPP6, YAF2, KCTD17, G2E3, WBP4, NCAM1, C6orf15, PFKFB2, SMPD1, MMP26, MOGAT2, MKNK2, APIP, PTGFR, TNXB, ZFP14, DHRS11, NOX5, TMEM170B, CBLN4, FRRS1, TRIM63, R3HCC1, UTRN, PANX2, LMO2, METAP1D, ZNF85, DRC4, IL18, ERICH6B, PLSCR4, TMEM144, ZNF266, ZNF516, DAG1, PRKG2, ZNF134, FOXD2

Column: 41698_2025_963_MOESM2_ESM.xlsx-Data_16_WTA_multivariate-Unnamed_3
Genes (611): SPATS2, AIP, MYDGF, SERHL2, MYORG, INHBA, SPIRE2, DENND3, CNTNAP3, OCEL1, RSPRY1, OR52E8, OR1C1, NBN, TARS1, NSG1, DYNLRB1, INSM2, LRRC8B, SOST, FLII, EML4, ZNF708, CCDC137, HEBP1, TMEM198, TATDN1, CCNG1, GRHPR, USO1, WWP1, PPDPF, GALE, TBC1D30, SGSM3, PAIP1, SLC9A9, RPS20, CARMIL1, FBP2, DMAC1, CHMP2A, UBAP2, CT47B1, BIN2, NHLRC1, OOEP, PLIN5, MRPS7, SPHK2, DOLPP1, NETO2, STARD3NL, GPR42, RIPK2, SRI, CXorf66, CLDN6, MESP1, SBF1, GSTP1, ARSD, TXNDC17, XPA, TRIM63, FCRL6, YIF1A, FAM162B, TRIM48, RPL38, CALD1, EGFR, MEIS3, DECR1, CLEC1A, NUTF2, JKAMP, CDC34, RGL1, PARK7, CEP131, ZNF771, ITGA3, YWHAZ, CYB5R3, CERCAM, CD84, RPL34, ENY2, STX16, SEMA3C, C10orf105, PPP1R14C, GARS1, NME8, COX7A2L, SYNGR3, VANGL1, ACVR1, WNT7A, TRPT1, STYK1, SRRM1, TSSK3, NUGGC, SDR42E2, MEPE, ZNF764, PARPBP, MEGF11, CD59, RPS18, BRI3, C1orf53, USP43, HMGCLL1, LGALS14, TMED10, PPP2R1A, UBE2V1, TPD52L2, VSTM2B, OR6C3, FOXC1, P4HA2, HIC1, CFDP1, ELAVL3, SLC26A8, ATP5MF, GTSF1L, EIF2S3B, FAU, MAP3K8, SUV39H1, EBAG9, KCNJ11, PLEK2, ITGA8, BCAR3, RACK1, TANC2, ATXN3, POLR1D, PKM, TMEM14C, CLIC4, CIB3, CELF2, KPNA5, CDC42, SOD1, RMDN1, C9orf40, ARHGAP21, VASH2, DDX20, PTPRO, RPS8, CGN, CNN2, MPV17, CIBAR1, ESPNL, RPP25, PDZD11, SASH3, SLC47A1, KRT83, TGFBR2, CSN2, RTRAF, RPS21, BANF1, MZT2B, B4GALT1, DFFA, TGFB1, LUZP2, MTNR1B, UACA, GPR146, SLC66A3, HCFC1R1, OR5A1, ARHGEF18, CAST, PCBP1, PFN1, RPL9, CREB3, UNC13A, CDK2AP2, SLC16A10, DHRS3, APEX2, AP3S1, PDZD8, CD247, CPNE7, SEC61G, CEP76, PLAC8, BCL10, SEC14L2, RPL8, TIGD1, PDLIM3, RPL28, RNF181, MSN, CAPZB, TMED5, PCBP3, TMEM141, CSF2, ADAM19, MROH2A, CNN3, RPL36A, CCDC194, GPR85, NPM1, PGRMC2, DNAI3, ZNF407, MARCHF5, RBMS3, PLA2G4F, WRNIP1, GLCCI1, NET1, ACAT2, ELOVL4, COA8, FTO, VCL, DNAJB13, FAM222A, OR5D14, HEXIM2, LACTB2, PKP2, LRRC70, RABAC1, TMEM65, PRORP, EEF1D, PPP2R2D, DDX11, RER1, SSU72, BACE2, RAI14, TSNAXIP1, CRIP2, ANXA5, DPF3, CYP7B1, ZNF254, FHL3, RPL13, NACAD, RBIS, UQCR10, NT5E, ARL2BP, RPL7, RPS19, COPS5, DEFB123, TIMM44, ARSJ, SPCS3, RPL14, SARS1, NPAS2, BPHL, ANKRD45, EXO5, UNC5CL, TM4SF4, ACD, PEX10, IDH3G, TADA1, PRSS23, RPL7A, ZNF700, RNF4, VTI1B, SKP1, CMTM6, ZNHIT6, COX20, YTHDF3, EFR3A, TTC16, WWC2, HSD11B1L, VIM, FAM219A, MSC, TXN2, NEK6, TRNP1, GFY, VAPA, RHOB, FASLG, DLL4, OCIAD2, ARHGAP12, GALNT3, UQCRB, ZFP36L2, ITGA5, SMURF1, CCL24, PRPF39, RRM2B, KCNE2, SOX9, CANT1, RAD54L2, ZNF319, TES, TSPYL4, SLC16A12, ARMS2, GABARAP, RPGRIP1, GALNT2, LRATD2, SMIM19, DHRS1, PAPOLG, SERINC2, LIMD2, KIAA0040, C12orf56, UBE2V2, COL22A1, PCBD1, CCDC187, TC2N, RPL26, MYO1F, NCOR2, TM4SF1, MTDH, STIMATE, HIP1, KCNN1, LAT, FIS1, PIM2, LGALS1, SLC25A27, PACS1, LPCAT2, ECHS1, MT1M, NFIB, OR4F21, ADGRG1, RPL35, HSFX3, MCRIP1, SETD3, SERINC4, HROB, TMEM102, GYG2, MCM9, TRAM1, RPS10, RAP1GAP2, MRGPRG, NPC1L1, VIRMA, VGF, HTR1D, SASS6, ANXA2, LEPROT, ARHGAP4, EMC2, KDELR1, EPHA10, EPHX3, RAP1A, YIPF5, MCTS1, ZNF576, RPS15, RPS9, IGSF22, TRAPPC1, OSBP2, PLSCR3, DAPK3, RALY, POU2F3, TLE5, ACTN1, ELOC, SEC13, SH3GLB1, ADD1, F5, GNAS, ZFP14, GPR63, PROX2, CDK14, EFCAB9, RPL11, ACKR2, ARID3A, RPL37, PITPNB, SLC39A14, AGTRAP, SLC30A7, DNAJA2, OTUD6B, CAPNS1, PPP2R3B, CANX, SPECC1, NDUFA3, RFTN2, CDK6, AXL, INSM1, CD3D, PGLYRP2, PYROXD1, RPS7, PSORS1C1, PRRC1, RGS10, CRISP3, C1QTNF8, SOWAHD, TPM2, KCNIP2, NCKAP1L, TGFB1I1, RPL10A, TGFBI, FAM20C, BGN, MINDY1, YIPF2, MAP9, STYXL1, TAGLN, LHX1, IKZF1, RPL31, TARM1, INTS11, CYRIB, IGHMBP2, CD1E, NFKB2, UBQLNL, MFNG, TMEM208, BPGM, RASSF5, ESPL1, NCR2, TMEM170B, UBE2W, TGDS, SEMA6C, MAZ, SUB1, SNAPC2, BCAR1, LITAF, LIPN, ZNF775, SNX21, REM1, CETN2, PABIR3, RPL22, RPL30, NDUFS8, DAD1, RPS29, EIF3H, DDX55, RPL18, TP53BP1, MT1A, FBXO2, PLGRKT, ACTRT3, EIF4EBP1, KDELR3, STOML2, CFAP99, RPL10L, MARCKSL1, ADAM15, RAB11B, BECN2, PRMT6, ATP6V1H, LMO3, TPM1, INO80D, SPDL1, PLCB2, EMILIN3, ARMC10, FERD3L, FOXB2, CRYZ, RASL12, UBTD2, IL4I1, EIF3E, TPD52L1, GNB1, TMEM256, EIF3I, CCDC66, ABHD18, SOHLH1, CPNE3, DDIT4, MIF, SSR3, TBCA, ARHGAP1, AFAP1L2, STAP1, IL18RAP, BAIAP2L1, TMSB10, GABARAPL2, VDAC1, C9orf50, CSNK2B, TCP11L1, HOMER2, ZNF112, IL7, RPL15, HGF, ECE1, SNAI2, POTEA, MFSD6L, FMO4, DKK3, CHMP5, ASIC3, TMED7, ODR4, PLOD3, TMEM230, ABTB1, MSI1, HDLBP, SYPL1, WDR7, OR7A17, RPS23, TAX1BP3, BOD1, FYN, FAM91A1, SERPINE2, SYNGR4, DCTN3, KCNA10, ZC3H12D, SPHKAP, ASPH, MCC, EVA1A, ITGAE, CFL1, MAP3K20, PYGB, ANP32B, SLC52A2, BASP1, CLTA, GGTLC1, GRID2, ARHGAP29, SLC5A12, ZNF44, ALDOA, RHOC, RAB2A, WASHC5, CBLIF, TRIM71, FUT9, IGBP1, MMEL1, BUD31

Column: 41698_2025_963_MOESM2_ESM.xlsx-Data_16_WTA_multivariate-Unnamed_4
Genes (82): DUSP22, GPR155, LONP2, ERCC6L, LIG1, KANK1, PROS1, PIM1, LDHA, TFAP2A, GDF11, LRRC25, CILP2, TCHHL1, UGT8, ETHE1, SACK1A, SCUBE3, CCDC200, CCDC186, TMX3, CXCL1, MYOF, RASA1, PLSCR4, OR2A12, F3, PLCB3, ZNF646, ACTR1A, SLC23A2, GFUS, ZBTB40, CD2AP, WDHD1, HMSD, MED12, MRAP2, ATP6V1D, ETV5, SNX31, OR6C76, ERRFI1, EMID1, TRIM68, ASB9, ZNF354C, CAMK2D, MAP2, KCTD6, GNG12, ATF7IP2, PCSK9, DNMT3B, SAXO6, CD38, LAMP1, ALPK3, AHSP, OR5AR1, SUFU, DUSP6, MYO10, SHB, PFKP, HSD17B7, MAP2K3, KLF6, PLEKHD1, PGAM4, SNCA, SPRYD7, WDPCP, BNIP3, EXOC2, FOXP1, NOD1, ICAM3, GJA5, FCHO1, EFNB2, SETDB1

Column: 41698_2025_963_MOESM2_ESM.xlsx-Data_16_WTA_multivariate-Unnamed_5
Genes (402): CD81, FAM114A1, RGS4, IL5RA, ATP6V1B2, MORF4L2, COLGALT1, RPS19, MAGED2, FARP1, COMT, TSPAN3, MARVELD2, ZNHIT1, PHLDB1, RPS7, CRIP2, NAPA, FOXS1, DNAH10, UBE2V1, SNX2, ATP5PF, ZNF793, TMUB2, NPTN, COX6B1, ANXA2R, SIRPG, PSMD8, SEPTIN5, TIMP1, BGN, PSMB5, SLCO1A2, CAND1, NCOR2, FAM177B, DYNC1I2, MYO1E, LAMC1, MRPL33, MDH1, PRDM13, RAD9A, PEAK1, OSBPL7, UGDH, ALDOA, BTBD9, MS4A15, MPRIP, HES4, SPATS2L, WDFY1, LASP1, A2M, MGP, GUCY1B1, MARCKSL1, COL4A1, SPRED1, CNN3, SAP18, NACC2, NDUFA12, CCT4, DLGAP4, THPO, ASPH, LHFPL2, SMIM30, NUDT21, GNAI2, CCT5, C12orf57, GDPD1, SRP14, CTSL, IGFBP7, OR5K4, ANGPTL2, OAT, CUL4B, MCM4, STAMBP, ATP6AP1, IFT22, ACTR2, TPM1, ANXA11, JOSD2, GZMB, MTHFD1, PDAP1, RIPK2, KBTBD11, STAT4, ATP5MC3, FLNA, SKP1, PPID, HEY2, GALNT13, TM9SF1, TPD52L2, CAP1, CYCS, ADH5, DAB2, RASSF2, TPI1, METTL9, BMP1, KANK2, TMSB4Y, PTMS, GPI, TMEM204, LGALS3, EPB41L2, ELAVL1, FKBP1A, HSP90AB1, EIF4EBP1, PRDX1, GDF3, P2RY14, PTPN11, RPL36A, CCL27, CABP2, TGFB1I1, GNB2, NDUFV2, PLEKHM2, NEDD8, PLXND1, STMN1, DBI, RANBP1, SERPINB6, YWHAG, CLIC1, MORN5, UBE2B, SUMO3, OR8B2, MCFD2, MEMO1, YBX3, YWHAH, ATP5MK, MYL6, PLIN3, KCMF1, GSPT1, PLBD1, COX8A, LAMB1, VSIG4, UACA, PLEKHG2, MASP1, SERF2, SHC1, ASF1A, APEX1, IFITM3, DYNLRB1, YBX1, EMP1, LAT, CLTA, PSMA7, ADAM10, PIN4, SNX6, GJC1, ACVR1, PPP1R18, RAB13, YWHAE, NBN, IFIT1, RTL8C, DEK, NOS2, FILIP1L, ECI2, MPC1L, MAK16, CASP7, SF3B2, MCPH1, RMDN1, ITGA5, RHOBTB3, DEF6, EIF2S3B, ERN1, SPG21, MUC4, CEBPE, MAP4K4, IQCH, TUBA1C, TMEM151A, HRCT1, RAMP1, PSMA2, OPTN, NTAN1, MTUS1, OTUD3, BIVM, CDC42EP5, F2R, RAN, RTN4R, TNS2, SEL1L3, SPTBN1, TK1, SHOC1, WDR18, CACYBP, COX6A1, SAMD10, BRI3, PELO, VDAC1, ELOB, LGALS1, IL21R, OAS3, RRAS, ZNF362, ZNF790, LGALS3BP, TLN1, RAC1, GSN, NDUFB10, NUTF2, TKT, SDCBP, AP3S2, GNAS, ESM1, RPL8, DMAC1, SOX4, OR9A2, CIBAR2, GSTO1, MARCKS, COL18A1, LAMA4, PRKACA, NUCB1, UNC5B, SPARCL1, MAP4, TAGLN2, ITGA1, IL18R1, MYH9, KRT10, EIF2AK1, GDI2, QKI, TCF4, RTN4, CYP2F1, ANAPC11, MCRIP1, TSPAN15, HNRNPUL2, STK24, CD248, PPDPF, TSKU, SDHAF1, IPO7, VIM, ACP7, OR51G1, MYL12A, ARHGEF17, UBE2D3, SPON2, VDAC3, LIF, VGLL4, SHISA5, SHOC2, CACNA2D1, TNS1, PDGFRB, NFIC, CAPNS1, PSMG2, SERPINH1, AKAP13, APLP2, PFN1, RUNX1, APOO, CTNNB1, AP2S1, VAPA, FN1, BCAR1, RNF115, COX6C, APELA, ARHGEF12, HP1BP3, MSN, COL6A1, DDR2, EGLN2, TSPAN14, BTBD18, VDAC2, INHBE, INO80E, ATP6V0C, PSMA1, PRRC2A, CDK2AP1, CALD1, EIF4A1, PKN3, SIAH1, AHSG, PES1, CPHXL, TM2D2, PKIG, BOD1, FCGR3A, EDN3, OR5W2, S100A11, UBE2V2, CAPG, IL4I1, NNMT, NR2F2, MT1E, RIC8A, ZNF106, CLTC, SERPINB10, UQCRC2, TPX2, EVA1B, CFL1, ANKRD10, DAPK3, UQCC2, ACTA2, MICAL2, PDLIM3, CNP, CBS, SH3GLB1, SNRPG, EIF3I, RHOQ, S1PR3, UBE2E1, CYSTM1, LRRC32, RPS27L, ACTN1, TMEM123, BCKDK, SUSD6, ADORA2A, CAPZB, CCT3, SLC22A14, CHCHD10, PKM, NOP10, FOXM1, ZNF280A, GLCCI1, NXN, MISO1, KHDRBS1, OXSR1, GCM2, KDM4C, TMEM230, COL6A2, OPRD1, ELOVL1, MED16

Column: 41698_2025_963_MOESM2_ESM.xlsx-Data_16_WTA_multivariate-Unnamed_6
Genes (1008): ZNF341, B3GALNT1, ZFP14, HERC2, GNGT1, HEMGN, PGK1, CALM1, EEFSEC, CRABP2, PARP9, SEPSECS, SLC7A6OS, FSCN1, EPYC, OR5M9, BEX1, HHIPL2, DIPK2B, CYP2B6, MYOC, SLC17A2, IGF2BP3, ASPRV1, PPIL6, NTN1, UGT3A1, NCK1, CNOT12, LMO7, SPINT1, PIP, SLC4A7, CCDC85A, STPG4, FAM120B, WBP4, BORCS5, OR13C4, SH3BP5L, IFITM5, CELA2A, ANKRD61, MTRR, VPS39, PGP, PPP1R7, TMEM184C, HCAR1, TMEM200B, TAMALIN, FGD5, FLT3, PPIP5K2, ZNF592, SHISAL2B, INAFM2, VPS35, DAB2IP, RFC2, YJEFN3, CHRM4, PRR3, MARCHF5, CHTF18, SIPA1L2, SS18L2, PLSCR2, APP, MRPS31, CA14, EGR4, BCORL1, TRPV2, PAQR6, HAGHL, ZNF626, KRT12, CD5, CDC34, NR2C1, MEX3A, SOX17, MTMR3, TMEM198, REEP1, CLEC2B, EDC3, GLRX5, ZCCHC7, SPEF2, ZNF765, PANK2, B4GALNT3, CHRM3, IL4, ATP6V0A2, BMP6, MOGAT2, FAM53A, FBXL22, TGFBR3L, LRRC1, GPR4, TAS2R8, PCSK4, C5orf47, AQP6, GPM6B, CFDP1, ZSCAN26, IGSF9B, DPH5, CPEB2, MRPS16, PTPN3, ZNF37A, OOEP, ABCA4, DNMBP, KLRK1, ZBTB40, KANSL1L, TPD52L1, ADCY7, ZNF280D, ANKRD40CL, BRINP1, NSMCE1, MAP3K10, USP47, TOM1, MAGEH1, WDR5B, CYB561A3, MYL1, MAJIN, OR7G2, SP4, SAMD7, RUBCNL, TSPAN10, GDPD3, TMEM161B, RNF112, DRC4, LRRC8E, ZDHHC13, KIAA1549L, KBTBD8, TMIGD2, TMEM63A, CPNE9, SERPINC1, TRIM11, FABP5, CRYBA4, PMPCA, TSPO, TOR4A, LRRFIP2, MYBBP1A, PHOX2A, BRCA2, TNRC18, CARS2, ESCO2, HBG2, MTERF3, RFX6, SLC25A23, PRPF40B, ZNF280B, SPRY4, STC1, ZNF483, HSD3B7, TBC1D8, STIL, DUS2, AKT3, ATP2B3, HOXB1, YDJC, MYG1, KIT, ANO9, TGDS, CCDC187, DEGS2, DLC1, DNAJC22, B4GALNT2, MIF, BEND5, GALNT15, NFAM1, COX5B, H3C11, SEC24C, HAS1, CEP89, PTCH2, LITAFD, CDK2AP2, PRR27, MYO1A, CABLES1, TOR2A, FER1L5, OR5D14, SIPA1, IGSF8, SPATA6, RTL5, DOCK2, ALG13, SOFU1, ZNF282, SYCN, WNT2B, FXR2, PXDNL, MMS22L, TINCR, ARHGEF35, KIAA1614, HEXD, TREML4, YWHAB, RCC1, SLC30A1, INSL3, DUSP12, BRME1, FAM43B, PARD6A, CSPG4, RXFP4, CCN6, SUCLG2, METAP1D, CD38, FBXO3, HCRTR2, CENPU, RSPH4A, FGFRL1, DTX3L, STRN3, CIDEC, IFIT3, SLC35A2, ZNF133, EEF2KMT, B3GALT4, CDH24, BTNL3, RAB1B, ZNF135, RDX, MED22, PODXL, RBM27, SDHAF4, DHRS2, CREM, TNP1, CCDC71, SORCS2, DAG1, COPG2, CDKL2, KRT35, QRICH1, EPG5, OXCT2, APIP, ZNF593, ALDH3B1, ZNF285, ABCG5, TRMU, VENTX, TIMM10, MYOG, RHOF, SPTA1, OR1J4, CCDC24, TRAT1, FKTN, TUSC2, FAM241B, ACTR3, NRSN1, CCDC116, AFMID, KRT85, EEF1A2, GOLGA7B, SCN3A, MCEE, RGS11, ZNF829, JAM2, LFNG, PBRM1, RPA1, TSHZ1, PFDN6, DLL4, TMPRSS11D, YPEL2, BOLL, TEKT5, DHRS3, CCDC157, PPP2R2A, FFAR3, TUBE1, GCC2, KRT7, PLEK2, TMPRSS5, DUSP6, HNF4A, WDR11, ZNF333, KRT3, VPS33B, MYL6B, PLCB4, LEUTX, ITPRIPL1, SOCS7, UGT2B15, C6orf15, UPK1B, RTP5, MRGPRG, CASTOR1, SPTY2D1, STXBP5L, RRP7A, HK1, HOPX, OR5H2, CPA3, TMEM232, FASTKD4, WDR59, PIGG, LRRN2, JAK3, TKTL2, MSANTD1, ZNF75A, NFX1, SNCAIP, OSBPL1A, SFMBT1, PDK3, TWF2, CATSPER2, C10orf95, OSBP2, ZNF343, ST18, ELAC1, GOLGA5, AATF, COPS5, RHBDL3, C14orf39, PLCD4, HHAT, BZW2, ULBP3, MARCHF7, CES3, PDE6A, NT5DC2, YPEL4, ATM, MOV10, CRYGA, GDA, EPS8L2, MFSD12, ZNF134, MFAP3L, HOXD3, GRM8, RS1, CHCHD3, HOXD8, GABPB2, ZDHHC24, ENTPD3, SLC1A6, GLRX, PANX2, MBD3, UBE2F, ZBTB45, SYT13, ZNF141, CCL22, SLC25A35, TMEM191B, HACL2, GTF2E2, NR1H3, SMTN, C1orf74, LSS, OARD1, FANCE, PSMC2, VGLL1, SAMD13, NDUFAF4, CFAP20DC, TMEM229A, PATL1, TWIST1, PCDH17, GPATCH8, RBCK1, ADGRD2, STK32A, CPE, CDKN1A, FGF5, INIP, AK2, SMIM28, BRAP, CTNND1, ATAT1, UBA1, PLXNA3, XAF1, H2AZ1, MEF2C, COPS3, IQCJ, TMEM186, PPP1CA, SPACA1, DDTL, IFNA14, ZFYVE26, PIGT, RTKN2, HSPB7, NCAPD2, VWA7, OR2AJ1, STIP1, SLC27A1, GAPDHS, ANKRD54, E2F5, RASGRP3, GON7, SGSM1, CCR9, ANGPTL6, NAA10, RNF207, ANGPT2, NCAM1, MYL5, MALRD1, ZNF79, ATXN10, PCCA, HYLS1, RAB3D, SDHB, PHB2, PNMA5, RBSN, VASP, CHRNB3, CDK1, SPEN, TRAK1, MANEA, SERPINA7, DPYS, C5orf46, HAUS3, ARHGEF37, DRC1, STX11, TOMM40, KCTD6, KMT2C, OAZ3, IFITM1, ERICH6B, MRPL35, BIN1, COQ7, CHI3L1, HSPB1, TSPAN18, KIRREL2, QPCT, ADAMTS16, TMEM185A, CRLF1, ZNF334, TRUB2, KLHDC9, HS3ST4, PKP4, APOLD1, ADPRHL1, SPINK2, ZNF205, ZCWPW1, PNPLA4, TRHDE, MT1X, LY6K, LIG4, PRND, CRYGB, ATP1B4, VSIG2, DGKE, MDC1, SNTB2, ATP11A, CRYAB, OSR2, VAX2, FANCC, NETO1, LTBP4, GTF3C5, SPSB4, HSF4, PNPT1, RNF38, BTBD17, KRT74, SLITRK2, LTF, PRMT1, TMEM91, CAVIN4, CCN3, CPA2, TGM6, ZBTB39, TMEM178B, RGS3, PHF21B, FGFR3, SMIM7, GLI4, C1QTNF9B, LIME1, ACVRL1, GPN1, SLC29A4, CRLF2, MZT2A, SLC37A4, CPZ, STRBP, HGS, MX1, MSLN, USP21, KLHL41, MEF2A, OAF, CBLIF, CCNJ, TNIP1, PTPRH, NLRC3, FAM186B, XKR3, SPATA12, WRNIP1, TBR1, NKAIN2, CPXM2, PHF8, LPAR5, TIGD7, DDT, IL36R, SPPL3, GRK6, PRDM11, NOSIP, FICD, XRCC6, GAS2L2, FASTKD2, CATSPERH, SNAP25, RPP38, M1AP, BEAN1, MB21D2, RASA4, GJD2, ZNF596, NHLRC4, GRM1, SLCO6A1, CBLC, ENO1, MAD2L2, GRIK4, GPR39, PLXDC1, DECR1, FIBP, OCLN, SAYSD1, LYPD1, TBCB, TXLNA, PAIP1, ZBTB48, SOX21, SYT11, FEM1C, OR2T1, EXOC3L4, KLK11, MAP3K7CL, FCRLA, PLAG1, PTRHD1, H2BC1, CENPV, SRARP, TMED6, SLC24A4, C20orf96, LRRN3, DEFB135, ENG, DMPK, TEN1, NUP188, CHMP5, MTARC1, FNDC1, NANOS1, TTYH1, PFDN1, POLDIP2, TMEM174, ARHGEF38, ANKRD29, GGT7, ZNF558, PHOX2B, CASTOR2, HMGN5, ZNF319, HOMER1, TMEM25, GLE1, PRDM16, KARS1, MMP7, BPI, DUXA, TUBB, ATP6V0B, HES5, MYO5B, FEM1B, DDX10, NDST2, IL18, ZC2HC1B, TXNL4A, FBXO43, CYP2U1, ATP8B3, CCR3, MMP26, SFT2D2, SYNDIG1, SNX9, IL19, GPR26, MCF2, TMEM208, CCL8, DBN1, PDLIM1, GRIA3, H2BC10, MTMR1, MCMBP, VAMP3, MACROD1, MRPS11, PODN, LAMTOR2, DYSF, MMP19, CPSF6, TDG, TRPS1, GALNT12, ADGRG3, C1QTNF3, KCNJ14, CZIB, ANG, ANKAR, PBDC1, RRS1, SCTR, ASIC1, MAN2B2, STAG2, TAAR6, HAPLN1, PSMC4, NEB, OR10A3, MRPL57, TDO2, GLYATL1, ZNF750, CRYL1, MTMR9, TBPL2, HERC3, DNAJC25, PROZ, R3HCC1, MOB1A, PGAM4, HELZ2, TGFBI, KCTD1, IKZF2, PSAPL1, FMR1, CYC1, PREB, PRKCG, ZNF404, MIB1, LARGE1, BAZ1A, NECAP1, PDCD1, COBL, ANK3, H2BC11, ADAMTS7, MAU2, YAE1, SLC44A5, GDF9, AK3, HTR2B, OR2H1, H4C3, MGAM2, KDR, IZUMO1R, SAMTOR, BDNF, ADAM19, ZNF74, SLC45A1, HGF, MYH3, CPLANE1, NCAPG2, PRRG1, KCNK7, TUT1, MUTYH, HAUS8, ATP5MF, ADAMTS4, GBX1, ZFAND6, CES1, OR4C15, HRNR, TACC2, CCDC125, SART1, GIT1, KCNC1, MYO7B, IFT172, IFNE, TRERF1, PEX1, MANEAL, NRGN, CD200, CA3, PCP4L1, RNASEH1, TRPC6, ZNF202, AP5B1, CDH26, MRPL28, NOTCH1, TAT, PANX3, MYRIP, PDE10A, PPP1R2, PPP1R14A, RALA, SCP2, OR2F2, ZNF316, PRSS35, SARS1, PDZRN4, CLCN5, S100A1, BICRAL, IVNS1ABP, DHRS11, METTL22, MYBPH, WDR87, DNAAF10, PLSCR4, SPHK2, SGSM3, TMEM170B, UVSSA, SDR9C7, DDX60, SPATA13, OLAH, NPFFR1, NPIPB2, LACTB2, MUS81, MUCL1, NEK5, PAK1, CA2, EBF3, SCUBE2, PML, GPR78, PHOSPHO1, BNIPL, C1QTNF4, ABCG8, DFFA, METTL4, FAM174C, LRCH2, PPP5C, ST3GAL6, BCOR, BARHL1, POLR3E, DAAM1, SLC25A43, KIF5C, GLI3, NMU, OASL, SCUBE3, EGLN1, SHF, STC2, CXorf58, PDIA2, SORD, REEP3, METTL21A, WDR72, RCC1L, TULP4, ATP2A1, SASH1, ZWINT, ZSCAN5B, ETV4, COL4A2, TMEM141, CISH, MICU1, MPI, FHOD1, RAVER1, HIPK1, FOSL2, USP25, WDR38, ZSWIM9, CHD8, CEP55, DMTN, PEAR1, ADCYAP1, DYNC1I1, CNTNAP2, TMEM68, DIO3, H3C13, SOCS2, PELI3, IL20, SEMA4C, ANAPC4, NUP62, OTULINL, NDUFA3, MAP9, TYMP, SAT2, MEF2B, GATA2, TXK, TIFA, GLYATL2, XRCC5, GNA14, PTPRN2, CDK8, MCC, CCDC102A, NHLRC1, SLC60A1, ZNF148, PIWIL1, MYCN, GARNL3, CCDC32, PRB2, CYSLTR1, GADD45A, OR4L1, RIOK1, ATP6V1E2, TRAPPC6A, IL17B, PAX5, CRLF3, MKNK2, PJA2, MYOZ3, PMFBP1, RHBDD1, CPB1, NES, C1QL2, KCNC3, SNN, OGN, ERICH1, OLFM3, CEBPZOS, CACNA1D, HNRNPF, SNAP91, MTFMT, ANLN, DNAJC19, SNRPF, LAIR2, OR52R1, TRIM63, SULT4A1, TTLL10, PHF20, ZNF430, PPP2R5B, C1QTNF12, GRAMD1A, RAD51AP2, ZP1, TAF1C, DMWD, MRPL21, PCSK9, DPH6, IL36RN, C1GALT1, HSDL2, ATP5F1D, FAM131C, MRPS28

Column: 41698_2025_963_MOESM2_ESM.xlsx-Data_16_WTA_multivariate-Unnamed_7
Genes (275): SHOC1, SYNRG, DKK3, SGPP2, MIF, ZNF706, PLTP, FLII, ZFPL1, RALY, AXL, HACD2, DYNLRB1, EFR3A, BANF1, RCBTB2, CIMIP6, PALLD, ELOC, MAF1, ASPH, YWHAB, LRRC43, SEL1L, CFL2, LY6K, SEC23A, TIMP1, FASLG, SGCB, RFLNB, UBE2V2, NDUFA3, PPP2R1A, ATG9B, NEK6, PEX2, SCD5, GDPD3, CDK2AP2, GABRG2, SLC16A3, DECR1, TAGLN, ARSD, GALNT2, FCRL6, BPIFB6, DCAF13, CDK5RAP1, FHL2, MARCKS, B3GAT3, MTHFD2, ZNF276, FZD6, BCAP31, RB1CC1, CD1E, WASHC5, TANC2, TATDN1, HPRT1, GNAS, RBMS1, OCIAD1, KRT27, ISM2, ACVR1, PAIP1, FAM20C, PI16, DCUN1D4, ADAM17, ATP5F1E, PRSS23, SDC4, P2RY1, ZNF358, NSMCE2, TTC8, ULK2, MTDH, PLA2G4F, EME2, CYRIB, PHF20L1, FAM91A1, SLC2A4RG, TCEA1, SERPINB8, EEF1D, GJC1, CLNS1A, SERPINE1, FBXO2, BBX, ACTN1, PCMTD1, GDI1, IGFBP7, CTSZ, MPV17, CIBAR1, HRNR, ZFAND1, SHARPIN, RPS20, RPTN, SPHK1, HDAC4, EIF3H, ZNF407, RFNG, MSC, MFAP2, TMCC1, USP31, SLC26A2, TEAD2, PRPS1, RAMP1, SLC52A2, COL4A2, PTMS, SART1, PTOV1, UQCRB, CERCAM, BOD1, HS2ST1, SPP1, SRI, ROCK2, RGS10, SLC10A6, OR1L6, OAT, NKG7, INTS8, CCDC85B, DERL1, TPST1, HEBP1, VWF, CHST15, POLR2K, KCNN2, AKT1, RPL7, ZNF281, FUNDC2, ACSF2, MCRIP1, AZIN1, SF3B2, RAB2A, CUTA, SOX9, TPM1, RPL30, SSX2IP, RABAC1, JAG1, RAD21, FGF16, EMC2, DPY19L4, HCFC1R1, BGN, TIMP3, BPNT2, TRAPPC1, RBMX2, SERPINH1, FLOT1, NUDT7, MFNG, EIF3E, ATP6V1H, STX8, PABPC1, CALD1, TMEM230, CYP4F22, INO80D, SUMO2, PARVB, VEGFB, EBAG9, GRINA, CETN2, GPC4, OCRL, CD151, DNAJA1, BASP1, TMEM256, RRM2B, FKBP9, SNX25, ORMDL3, CNN3, STAMBP, PLOD2, PDLIM4, PRKAR1A, NBN, UBE2W, DUSP3, AIP, PDE7A, FHL3, CPNE3, SEC61G, HSP90AA1, MTERF3, VIRMA, AHSA1, PTK2, GABARAP, TINAGL1, ITGA5, ONECUT1, CNTNAP3, YTHDF3, TLN1, RBIS, CPEB3, STK3, SKIL, NIPSNAP2, MYL9, LGALS3BP, STAG2, JOSD1, KIF26B, COL4A1, STX16, VCPIP1, KDELR1, ITGA8, LAPTM4B, RASGRP1, SERINC1, F8A1, SPNS2, FUT1, PAPOLG, PAQR6, CCN1, UNC93B1, THBS1, TCEAL4, PDIA6, FN1, LGALS1, TRAM1, ENY2, TPM2, MMP14, SNAI2, YIPF2, RNF139, EGFR, RRBP1, LY6E, VPS28, SERINC4, ANO6, RPL8, GRM7, HSF1, CDC42EP3, DCBLD2
